Paper: PMC10744246
Source: Rummagene, which extracts columns of genes from supplementary tables. Genes are given as human symbols even where the study used another organism, and not in the table's order.

Column: ijms-24-17626.nxml--Disulfidptosis
Caption: of 1668 lncRNAs associated with sulfur disulfide in hepatocellular carcinoma based on human relevance. **Table 1**  Top 100 lncRNAs associated with disulfidptosis gene in hepatocellular carcinomaNCKAP1NUBPLNDUFA11LRPPRCGYS1NDUFS1SLC7A11
Genes (7): GYS1, LRPPRC, NCKAP1, NDUFA11, NDUFS1, NUBPL, SLC7A11
